Gene lists read by software from the paper's tables and supplementary files (Rummagene). Names were converted to human gene symbols, whatever the organism studied; row order is not kept.

Genes (4): EXOSC10, EXOSC2, EXOSC8, EXOSC9
Column: sensors-24-07615.nxml-Table_3-Model_No

Paper: PMC11644616
